Gene lists read by software from the paper's tables and supplementary files (Rummagene). Names were converted to human gene symbols, whatever the organism studied; row order is not kept.

Genes (13): PCNA, MSH2, RPA1, RFC3, POLD1, RFC2, EXO1, MRE11, BRCA2, BRCA1, RAD51, LIG1, RFC5
Column: pone.0073593.pdf-50-Unnamed_2

Paper: PMC3767798
